Gene lists read by software from the paper's tables and supplementary files (Rummagene). Names were converted to human gene symbols, whatever the organism studied; row order is not kept.

Genes (7): KRT1, KRT10, KRT3, KRT4, KRT5, KRT7, KRT9
Column: pone.0050731.s002.xls-Copenhagen_CF_patients-Name
Caption: whom one became re-colonized with another clone 17 years later (Fig. 3, Supporting Information, **Table S2**)  Longitudinal course of P. aeruginosa genotypes of patients' respiratory isolates from the CF clinics Hanover and Copenhagen. (XLS)  Click here for additional data file

Paper: PMC3508996
